Paper: PMC7612395
Source: Rummagene, which extracts columns of genes from supplementary tables. Genes are given as human symbols even where the study used another organism, and not in the table's order.

Column: mmc5.xlsx-mutationTableSNVs-Table_S4_Detailed_Mutations_of_PDAC_organoid_lines_related_to_Figure_1; mmc5.xlsx-mutationTableCNVs-Table_S4_Detailed_Mutations_of_PDAC_organoid_lines_related_to_Figure_1
Caption: See also Figure S1 and Tables S1, S2, S3, **S4**  Table S4. Detailed mutations of PDAC organoid lines, related to Figure 1
Genes (59): TOR1AIP1 KMT2D EPC1 SMAD4 COL14A1 NF1 OR10K1 OR6Q1 MAGEA6 U2AF1 MEF2C MAP2K4 HIVEP1 KDM6A RREB1 HDAC2 CCL5 GATA6 ATXN1 RBM10 PBRM1 MYC FLG KRAS TP53 USP10 BRAF ITGAE SF3B1 IRF6 TGFBR1 AXIN1 TGFBR2 ATM SLC16A4 HUWE1 SETD2 ACVR1B BRCA1 RNF43 SMARCA4 CDH13 ARID2 PALB2 ACVR2A CDKN2A GNAS NALCN MDM2 GLI3 ARID1A BRCA2 FGFR1 NIN EEF2KMT AKT2 PIK3CA SPTA1 ZIM2

Column: mmc3.xlsx-Sheet_1-Unnamed_1
Caption: mutations in PDAC driver genes observed in PDAC organoid lines of our biobank (see **Table S2**)  Table S2. PDAC driver gene panel, related to Figure 1
Genes (58): CCL5 KRAS OR10K1 TOR1AIP1 SF3B1 PALB2 TGFBR1 IRF6 SLC16A4 ACVR2A FGFR1 KDM6A TP53 NF1 MEF2C RNF43 PIK3CA GATA6 BRCA1 HDAC2 CDKN2A MDM2 COL14A1 U2AF1 GNAS ACVR1B PBRM1 MAP2K4 EPC1 EEF2KMT ATM BRCA2 ARID1A RREB1 ITGAE BRAF SETD2 AKT2 SMARCA4 HIVEP1 MYC AXIN1 CDH13 KMT2D TGFBR2 NIN GLI3 HUWE1 OR6Q1 USP10 SMAD4 ZIM2 NALCN RBM10 ARID2 MAGEA6 SPTA1 FLG
